Source: Rummagene, which extracts columns of genes from supplementary tables. Genes are given as human symbols even where the study used another organism, and not in the table's order.

Genes (23): AURKB, BIRC5, CA9, CASP3, CCNB1, CD44, CDK1, EGFR, ERBB2, GSK3B, H3-3A, MAPKAPK2, MKI67, PARP1, PRKAA2, PTK2, RB1, RPS6, RPS6KB1, STAT1, STAT3, TP53, VIM
Column: MSB-16-e9798-s002.xlsx-Table-Gene_ID
Caption: cell‐cycle or apoptosis markers, and three markers capturing other molecular phenotypes (Fig 1B, Dataset **EV1**)  Dataset EV1  Click here for additional data file

Paper: PMC7765047
